Paper: PMC6356724
Source: Rummagene, which extracts columns of genes from supplementary tables. Genes are given as human symbols even where the study used another organism, and not in the table's order.

Column: marinedrugs-17-00002.nxml--Gene
Caption: in Table S1. The directions of changes in the metabolite-specified proteins are listed in **Table 3**  Direction of log (FC) of metabolite-specified genes/proteins in SpD/Dox treated AC16DoxTXNDC12COL4A1COL5A2MAPK3MAP2K1BPNT1FARSBTARSAKT2RAC1RHEBPDHBMTORCAMK2D
Genes (14): FARSB, AKT2, RHEB, RAC1, MTOR, PDHB, TARS1, MAPK3, BPNT1, CAMK2D, COL5A2, MAP2K1, COL4A1, TXNDC12
